Source: Rummagene, which extracts columns of genes from supplementary tables. Genes are given as human symbols even where the study used another organism, and not in the table's order.

Genes (10): CBX7 SMAD2 PDCD4 PTEN FOXP1 RUNX2 CCN4 SOX4 AR PLCD1
Column: 12672_2024_Article_1376.nxml-Table_1-miRNA

Paper: PMC11436510
